Source: Rummagene, which extracts columns of genes from supplementary tables. Genes are given as human symbols even where the study used another organism, and not in the table's order.

Genes (8): CDKAL1, FTO, HHEX, IGF2BP2, KCNQ1, MC4R, SLC30A8, TCF7L2
Column: pone.0049055.s010.xls-ESM_Table4-Unnamed_1
Caption: effect sizes were almost unchanged as compared to those calculated in the whole panel (**Table S4**)  Cohort-wise BMI association of SNPs genotyped in two general Japanese populations, restricted to non-diabetics.(XLS)  Click here for additional data file

Genes (8): ADRB3, KLF15, PPARG, PPARGC1B, SCD, UCP1, UCP2, UCP3
Column: pone.0049055.s008.xls-ESM_Table2-Table_S2_A_list_of_primers_used_for_qRT-PCR_analysis
Caption: (Roche Diagnostics, Mannheim, Germany). The primers used for the PCR amplification are shown in **Table S2**  A list of primers used for qRT-PCR analysis.(XLS)  Click here for additional data file

Paper: PMC3500257
